Source: Rummagene, which extracts columns of genes from supplementary tables. Genes are given as human symbols even where the study used another organism, and not in the table's order.

Genes (9): A4GALT ABCB11 CYP7A1 CYP8B1 GK NR0B2 NR1H4 SLC2A2 TLR4
Column: animals-15-01152.nxml-Table_2-Gene

Paper: PMC12024257
